Source: Rummagene, which extracts columns of genes from supplementary tables. Genes are given as human symbols even where the study used another organism, and not in the table's order.

Genes (6): ICAM1, MMP2, KDR, CCL2, PECAM1, GAPDH
Column: srep27304.nxml--Gene
Caption: Biosystems. Primer sequences, annealing temperature and product size of RT-PCR analysis are summarized in **Table 1**  Semi-quantitative RT-PCR primers sequences and annealing temperaturesGAPDHVEGFR2MCP-1MMP-2HIF-1αICAM-1PECAM-1

Paper: PMC4891674
